Gene lists read by software from the paper's tables and supplementary files (Rummagene). Names were converted to human gene symbols, whatever the organism studied; row order is not kept.

Genes (1721): AAMP ABCC4 ABCE1 ABI2 ABLIM1 ACIN1 ACP1 ACP5 ACTN1 ACTN4 ACTR1B ADAM12 ADAM15 ADAMTS1 ADAMTS9 ADAR ADD1 ADD3 ADI1 ADIPOR2 ADNP AEBP1 AFF4 AHCTF1 AHCY AHCYL1 AHDC1 AHI1 AHNAK AIF1 AIRIM AKAP9 AKR7A2 AKT2 ALDH7A1 ALDH9A1 ALOX5AP AMD1 AMOT AMOTL2 ANAPC13 ANAPC15 ANAPC5 ANKRD10 ANKRD11 ANKRD17 ANKRD28 ANP32B ANP32E ANTXR1 ANXA11 ANXA3 AP1S2 AP2M1 AP2S1 APEH APEX1 APH1A APOC1 APOE APOL1 APOL6 APP APRT AR ARF3 ARF4 ARF5 ARHGAP35 ARHGAP5 ARHGDIB ARID1A ARID4B ARID5B ARIH1 ARIH2 ARL3 ARL4C ARL4D ARMCX3 ARMCX6 ARPC1B ARPC5L ASCC3 ASF1B ASH1L ASPH ASPM ASRGL1 ASS1 ASXL1 ATAD2 ATF1 ATF3 ATF4 ATF7IP ATG5 ATN1 ATOX1 ATP1A1 ATP1B1 ATP2A2 ATP2B4 ATP6V1B1 ATRAID ATRX ATXN10 ATXN2 ATXN2L AUP1 AURKAIP1 AZIN1 B4GALT5 BAD BAG1 BAG2 BAG3 BANF1 BARD1 BASP1 BAZ1B BAZ2A BAZ2B BBX BCAM BCAT1 BCL11A BCL2A1 BCL2L11 BCL7C BCLAF1 BEX4 BICD1 BIRC5 BNIP3L BPTF BRCC3 BRD3 BRD4 BRD7 BRD9 BRIX1 BSG BST2 BTG2 BTG3 BZW1 C11orf58 C1QA C1QBP C1RL C1orf54 C21orf91 C3AR1 C5AR1 C6orf62 C9orf78 CA2 CACYBP CALD1 CAMLG CAMTA1 CAND1 CAPG CAPN7 CARHSP1 CASP8 CASP8AP2 CBX1 CBX3 CBX4 CBX5 CCDC25 CCDC6 CCDC80 CCL2 CCL20 CCL5 CCNB1IP1 CCNC CCNE1 CCNG1 CCNI CCNK CCNL1 CCNL2 CCRL2 CCT2 CCT4 CCT5 CCT6A CCT7 CD14 CD151 CD164 CD200 CD300A CD320 CD37 CD44 CD46 CD47 CD48 CD52 CD53 CD63 CD69 CD74 CD83 CD86 CD99 CDC40 CDC42EP1 CDC42EP3 CDC42EP4 CDC50A CDCA4 CDH11 CDK2 CDK4 CDK5RAP2 CDK6 CDKN1A CDKN1B CDKN2A CDKN2AIP CEBPB CEBPD CEBPG CEBPZ CELSR1 CENPF CENPM CEP350 CEP57 CFH CFI CHCHD7 CHD2 CHD3 CHD4 CHD7 CHD9 CHERP CHIC2 CHN1 CIAO1 CIC CITED2 CIZ1 CKAP2 CKAP4 CKB CKS1B CKS2 CLDN1 CLDN16 CLDN4 CLEC11A CLK1 CLMN CLNS1A CLSPN CLSTN1 CLTA CLU CMAS CMTM6 CNBP CNN2 CNN3 CNOT1 CNOT2 CNOT7 CNP COA4 COL1A1 COL1A2 COL3A1 COL4A1 COL4A2 COL5A1 COL5A2 COL6A1 COL6A2 COL6A3 COL8A1 COLEC12 COMMD4 COPA COPS5 COPS7A COPZ1 COQ4 CORO1A COTL1 COX6B1 COX6C COX7A2 COX7A2L COX7C CPNE1 CPSF6 CPVL CRABP1 CREBBP CREBZF CRIPT CRTAP CSE1L CSNK1A1 CSNK1D CSNK1E CSNK2A1 CSRP1 CSRP2 CST3 CTBP1 CTBP2 CTDSP2 CTDSPL CTNNAL1 CTNNB1 CTSC CTSD CTSF CTSH CTSK CTSS CTTN CUEDC2 CUTA CXADR CXCL10 CXCL12 CXCL2 CXCL3 CYBA CYBB CYP1B1 DAD1 DAG1 DAP DBI DBN1 DCAF10 DCBLD2 DCN DCP1A DCTD DCTN1 DCTN3 DDIT3 DDIT4 DDOST DDR2 DDX17 DDX18 DDX21 DDX23 DDX3X DDX42 DDX46 DDX5 DDX50 DEK DENR DERA DFFA DGCR2 DGUOK DHCR24 DHX15 DHX30 DHX9 DIDO1 DLG1 DNAJA1 DNAJA4 DNAJB1 DNAJB4 DNAJC8 DNM1L DNMT1 DNPH1 DOK5 DPM2 DPM3 DPYSL3 DSG2 DSN1 DSP DSTN DTYMK DUSP1 DUSP11 DUSP2 DUSP5 DYNC1H1 DYNC1LI2 DYRK2 DYRK4 EBAG9 ECHDC2 ECM1 EDF1 EDN1 EDN2 EEF1A1 EEF1D EEF2 EFEMP2 EFNA1 EGFL6 EGR1 EGR2 EGR3 EHF EI24 EID1 EIF1AX EIF1B EIF2AK2 EIF2S2 EIF2S3 EIF4A3 EIF4B EIF4G1 EIF4G2 EIF4G3 EIF4H EIF5 EIF5A EIF5B ELF3 ELK1 EMD EMID1 EMILIN1 EML4 EMP2 EMP3 EMX2 ENAH ENG ENSA ENY2 EP300 EPB41L5 EPCAM EPHA2 EPN1 ERBB3 ERC1 ERF ERGIC3 ERH ESF1 ESR1 ETNK1 ETV6 EWSR1 EXOSC4 EXOSC5 EYA2 FAM111A FAM114A1 FAM120A FAM32A FAM3A FAM53C FAP FARP1 FASN FAU FBL FBLN1 FBXL4 FBXO11 FBXO17 FBXO21 FCER1G FCGR2A FCGR2B FCGRT FDFT1 FEN1 FGFR1 FGL2 FHL2 FIBP FILIP1L FKBP10 FKBP11 FKBP3 FKBP4 FKBP8 FLNA FMOD FMR1 FN1 FNBP1L FNBP4 FOLR1 FOS FOSB FOSL2 FOXJ3 FOXM1 FPGS FRMD4B FRZB FSTL1 FTL FUBP1 FUS FUT8 FXR1 FXYD5 FYN FZD3 FZD6 G0S2 G3BP1 G3BP2 GADD45A GADD45B GADD45GIP1 GALNT1 GANAB GAPDH GBP1 GCAT GCC2 GDI2 GEM GFPT1 GGH GIMAP4 GINS2 GJA1 GLG1 GLI3 GLO1 GLT8D1 GLT8D2 GMCL1 GMDS GMFG GMNN GMPR GNAQ GNAS GNB1 GNL1 GNL2 GOLGA2 GOLGA4 GOLGB1 GOLPH3 GON4L GORASP2 GPAA1 GPBP1L1 GPC4 GPI GPNMB GPRC5B GPX7 GRHPR GRINA GRN GRSF1 GSTM2 GSTM3 GSTP1 GTF2A2 GTF2I GTF3A GTF3C4 GTF3C5 GTPBP4 GUK1 HAT1 HCFC1 HCFC1R1 HCK HCLS1 HDAC2 HDDC2 HDGF HDLBP HEATR1 HEBP1 HELLS HERC2 HES1 HEXIM1 HINT1 HLTF HMG20B HMGA1 HMGB1 HMGB2 HMGN2 HMGN3 HMGN4 HNRNPA2B1 HNRNPC HNRNPF HNRNPK HNRNPU HOMER2 HOOK2 HOXB2 HP HP1BP3 HPN HSD17B10 HSP90AA1 HSP90AB1 HSPA4 HSPA9 HSPD1 HSPE1 HSPH1 HTATSF1 HTRA1 HUWE1 IARS2 ICMT ID1 ID2 ID3 ID4 IER2 IER3 IER5 IFI16 IFI27 IFI44 IFI44L IFI6 IFIH1 IFIT1 IFIT2 IFIT3 IFITM2 IGF1 IGF1R IGFBP2 IGFBP3 IGFBP4 IGFBP5 IGFBP7 IGSF6 IL18 IL1B IL1RAP IL1RN IL6ST ILF2 ILF3 IMP3 IMP4 IMPDH2 ING1 ING4 INHBA INTS3 INTS6 IPO7 IPO9 IQCB1 IQGAP1 IRF1 IRS2 ISCU ISG15 ISG20L2 ISLR ITFG2 ITGB1 ITGB1BP1 ITGB2 ITGB5 ITM2C ITPA ITPKC ITPR2 IVD IVNS1ABP JMJD1C JTB JUN JUNB JUND JUP KCNK15 KCNMA1 KCTD3 KDELR1 KDELR3 KEAP1 KHDRBS1 KHSRP KIAA0040 KIAA0319L KIF22 KIF2A KIF5B KLF10 KLF2 KLF4 KLF5 KLF6 KLHDC3 KLHL24 KLK5 KLK8 KPNA3 KPNA4 KPNB1 KRAS KRR1 KRT10 KRT19 KRT7 KTN1 KYNU LAD1 LAGE3 LAIR1 LAMA5 LAMB2 LAMC1 LAMC2 LAPTM4A LAPTM4B LAPTM5 LARP1 LARP6 LBH LCN2 LCP2 LDHB LDLR LDOC1 LEF1 LETMD1 LGALS1 LGALS3BP LGMN LGR4 LIFR LILRB4 LIMA1 LIPA LITAF LMCD1 LMNA LMO4 LMO7 LOXL1 LPP LRIG1 LRP6 LRPAP1 LRPPRC LRRC41 LRRC47 LSM14A LSM3 LSM4 LSM5 LSM7 LSP1 LSR LTBP2 LTBR LUC7L2 LUM LXN LY6E LY86 LY96 LYPD1 LYZ MACF1 MAFB MAGED1 MAGED2 MAGEF1 MAL MAN1A2 MAP3K13 MAP4 MAP4K4 MAP4K5 MAPRE1 MARCKSL1 MAST4 MAT2A MATN2 MAZ MBNL2 MCFD2 MCL1 MCM2 MCM3 MCM4 MCM6 MCM7 MCRS1 MCUR1 MDK MDM2 MDM4 MEA1 MECP2 MED28 MEIS1 MEIS2 MEST METAP2 METTL5 MFAP2 MFHAS1 MFSD1 MGA MGP MKI67 MLF1 MLF2 MLXIP MMD MMP11 MMP14 MMP19 MMP2 MMP7 MMP9 MNDA MORF4L1 MORF4L2 MPST MRFAP1L1 MRPL11 MRPL13 MRPL16 MRPL18 MRPL19 MRPL20 MRPL22 MRPL3 MRPL33 MRPL42 MRPL52 MRPS14 MRPS15 MRPS16 MRPS18B MRPS2 MRPS30 MRPS35 MRTO4 MS4A4A MS4A6A MSH2 MSH6 MSLN MSR1 MT1F MT1G MT1H MT1M MT1X MTCH1 MTCL2 MTDH MTF2 MTHFD2 MTHFD2L MUC16 MX1 MXRA5 MXRA8 MYBL2 MYC MYCBP2 MYH10 MYH9 MYL6 MYL6B MYL9 MYLIP MYLK MYO10 MYO6 NAP1L1 NAP1L4 NASP NBL1 NCAPD2 NCBP2 NCKAP1 NCOR1 NCOR2 NDUFA2 NDUFA3 NDUFB1 NDUFB11 NDUFB4 NDUFB6 NDUFS6 NEDD8 NENF NET1 NFATC2IP NFIB NFIC NFIL3 NFIX NHERF1 NIPBL NISCH NKG7 NKTR NLRP3 NME4 NOC2L NOC3L NOL8 NOLC1 NONO NOTCH2 NPDC1 NPEPPS NR1D2 NR4A1 NR4A2 NR4A3 NRIP1 NSD1 NT5C NT5DC2 NT5E NUCB1 NUCKS1 NUCLEOLIN NUDC NUDT21 NUDT3 NUDT4 NUMA1 NUP107 NUP153 NUSAP1 NXT1 OAS3 OASL OBSL1 ODC1 ODF2 OFD1 OGT OLFML2B OLR1 OPTN ORC6 ORMDL1 OSBPL8 OSBPL9 OXR1 OXTR P4HB PA2G4 PABPC1 PABPN1 PAF1 PAFAH1B3 PAICS PAIP1 PAK2 PAK4 PALLD PAM PAPOLA PARD3 PARD6B PARK7 PARP1 PARP4 PARVA PAWR PAX8 PCBD1 PCBP1 PCBP2 PCBP4 PCDH7 PCF11 PCM1 PCNA PCNP PCOLCE PCYOX1 PDAP1 PDCD5 PDCD6 PDGFRL PDIA6 PDLIM3 PDLIM4 PDLIM5 PDPN PDS5B PDZK1IP1 PEA15 PEBP1 PECAM1 PEPD PEX5 PFDN5 PFN2 PGM1 PGRMC1 PHACTR4 PHB2 PHF14 PHF20L1 PHF3 PHGDH PHIP PHLDA1 PHLDA3 PHLDB1 PI3 PIAS1 PIGC PIGF PIGT PIN4 PIP5K1A PKN2 PKP2 PKP4 PLA2G12A PLAUR PLEK PLEKHA5 PLK2 PLOD2 PLXNB1 PLXNB2 PML PMS1 PNN PNRC2 POGZ POLD2 POLD4 POLE3 POLR1D POLR2A POLR2B POLR2C POLR2D POLR2E POLR2F POLR2G POLR2H POLR2I POLR2K POLR2L POSTN PPCS PPFIBP1 PPIC PPIE PPIG PPIH PPM1G PPP1CC PPP1R12A PPP1R15A PPP2R1A PPP4R2 PPP4R3A PPRC1 PRCC PRDM2 PRDX2 PRDX4 PRDX6 PRKAR2A PRKCI PRKCSH PRKDC PRKRA PRNP PRP4K PRPF31 PRPF38B PRPF40A PRPF6 PRPF8 PRPS2 PRRX1 PRSS21 PRUNE2 PSAP PSIP1 PSMA7 PSMB2 PSMB5 PSMB7 PSMD2 PSMD8 PSMF1 PSMG2 PTBP1 PTCD3 PTDSS1 PTGDS PTGES3 PTK2 PTK7 PTMA PTMS PTN PTOV1 PTP4A1 PTP4A2 PTPN11 PTPN14 PTPRC PTPRF PTPRS PTX3 PUM1 PUM2 PUM3 PXMP2 PYCR1 QDPR QPRT QRICH1 R3HDM1 RAB11B RAB13 RAB14 RAB1A RAB1B RAB2A RAB32 RAB34 RAB5A RAB5B RABAC1 RABGAP1 RAD1 RAD21 RAD23A RAD23B RAD50 RAD51AP1 RAF1 RAI14 RALBP1 RALY RAMP1 RAN RANBP1 RANBP2 RANGAP1 RARG RARRES1 RARRES2 RASSF7 RB1CC1 RBBP4 RBBP6 RBBP7 RBCK1 RBM15B RBM17 RBM25 RBM26 RBM3 RBM38 RBM39 RBM5 RBM6 RBM8A RBMS1 RBP1 RC3H1 RCC1 RCN1 RCN2 RCN3 RDH14 RELA RER1 RERE REST REV3L RFC1 RFC4 RGS10 RGS16 RHOBTB3 RHOD RLF RNASE6 RNASEH1 RNASEH2A RNASEH2B RNASET2 RND3 RNF167 RNF187 RNF24 RNF4 RNPS1 ROCK2 RPA2 RPAIN RPL11 RPL12 RPL14 RPL15 RPL18 RPL19 RPL22 RPL23A RPL24 RPL27 RPL27A RPL29 RPL3 RPL30 RPL32 RPL34 RPL35 RPL36 RPL37 RPL37A RPL38 RPL39 RPL39L RPL6 RPL8 RPLP0 RPLP1 RPLP2 RPN2 RPS10 RPS11 RPS12 RPS14 RPS15 RPS15A RPS16 RPS19 RPS21 RPS23 RPS24 RPS25 RPS27 RPS29 RPS3 RPS4X RPS5 RPS6 RPS7 RPS8 RPS9 RRAD RRBP1 RRM1 RRM2 RSAD2 RSF1 RSL1D1 RTF1 RUNX2 RUNX3 RUVBL1 RWDD1 RYBP S100A1 S100A11 S100A4 S100A6 S100A8 S100A9 SAE1 SAFB SAMD4B SAMHD1 SAP18 SAT1 SBNO1 SCAND1 SCARA3 SCCPDH SCD5 SCG5 SCGB1D2 SCGB2A1 SCNN1A SDF4 SDHC SEC13 SEC31A SEC61A1 SEC61B SEC63 SELENBP1 SENP6 SERBP1 SERINC5 SERPINA1 SERPINF1 SERPING1 SERPINH1 SERTAD2 SERTAD3 SET SETD2 SETD5 SEZ6L2 SF1 SF3A1 SF3B1 SF3B2 SF3B3 SF3B4 SFPQ SFT2D2 SH3BP5 SH3PXD2A SH3YL1 SHARPIN SIGMAR1 SKP2 SLBP SLC11A1 SLC12A8 SLC1A5 SLC25A1 SLC25A32 SLC25A38 SLC25A6 SLC2A3 SLC30A9 SLC35H1 SLC38A1 SLC38A2 SLC39A1 SLC39A14 SLC39A6 SLC39A7 SLC44A1 SLC7A1 SLC7A7 SLIT2 SLPI SLTM SMAD5 SMAP1 SMARCA1 SMARCA4 SMARCA5 SMARCB1 SMARCC1 SMARCC2 SMARCD1 SMC1A SMC2 SMC3 SMC4 SMC5 SMC6 SMCHD1 SMG5 SMG7 SMS SMU1 SMYD2 SNRPA SNRPB SNRPC SNRPD1 SNRPD2 SNRPD3 SNRPE SNRPF SNRPG SNTB2 SNUPN SNX10 SNX3 SNX5 SOCS3 SOD1 SON SORBS3 SORD SORL1 SOX17 SOX4 SOX9 SP1 SP100 SPAG16 SPARC SPATS2 SPCS1 SPDEF SPEN SPI1 SPIN1 SPINT2 SPOCK2 SPON1 SPP1 SPTAN1 SPTBN1 SQSTM1 SRF SRGAP3 SRP14 SRP72 SRP9 SRPK1 SRRM1 SRRM2 SRSF3 SS18L2 SSB SSBP3 SSNA1 SSPN SSR1 SSR2 SSRP1 ST3GAL1 STAG1 STAG2 STAMBP STARD7 STAT1 STAT2 STAT3 STAU1 STIP1 STK24 STK25 STK3 STK38L STMN1 STOML2 STRAP STX16 STXBP6 SUB1 SULF1 SUMO1 SUMO2 SUPT16H SUPT5H SUZ12 SVIL SYF2 SYK SYNCRIP SYNE2 SYNGR2 TAF11 TAF2 TAF7 TAGLN TAP1 TARDBP TBC1D5 TBC1D9B TBL1XR1 TCEA1 TCEAL4 TCERG1 TCF12 TCF25 TCF4 TCF7L2 TEAD1 TEAD4 TEX264 TFAM TFDP1 TFDP2 TFG TGIF2 TGS1 THBD THBS1 THOC2 THOC7 THRAP3 THSD4 THY1 THYN1 TIA1 TIMELESS TIMM13 TIMP1 TIMP2 TIMP3 TIPARP TJP1 TJP2 TK1 TKT TLE1 TLK1 TM7SF3 TM9SF3 TMED3 TMEM106C TMEM123 TMEM147 TMEM14A TMEM14B TMEM165 TMEM45A TMEM47 TMEM87A TMF1 TMPO TMPRSS3 TMSB10 TNFRSF12A TNFRSF1A TNFSF10 TNKS TNKS2 TNNT1 TNPO1 TNRC6B TOMM20 TOMM34 TOP1 TOP2B TOPBP1 TOPORS TOR1AIP2 TP53BP1 TP53I3 TPBG TPD52L1 TPD52L2 TPGS2 TPI1 TPM1 TPM2 TPM3 TPM4 TPR TPRKB TPX2 TRA2B TRAPPC3 TREM2 TRIB1 TRIM25 TRIM27 TRIM28 TRIM38 TRIM44 TRIP6 TSC22D1 TSEN34 TSN TSPAN12 TSPAN3 TSPAN6 TSPYL1 TSPYL5 TSR2 TULP3 TUSC2 TUSC3 TWF1 TWSG1 TXN2 TYMS TYROBP U2AF2 UAP1 UBA52 UBAP1 UBAP2 UBAP2L UBB UBE2C UBE2D2 UBE2E1 UBE2E3 UBE2I UBE2L6 UBE2S UBE2V2 UBE3A UBL4A UBL5 UBP1 UBTF UBXN4 UCHL1 UFC1 UFM1 UGCG UGDH UNG UPF2 UPF3A UPF3B UQCRQ URI1 URM1 USF2 USP1 USP10 USP11 USP22 USP34 USP46 USP48 USP5 USP9X UVRAG UXT VBP1 VCAM1 VCL VCP VEZF1 VGLL4 VPS72 VSIG4 VWA1 WAC WASL WDR1 WDR26 WDR43 WDR45 WDR6 WDR82 WEE1 WFDC2 WNK1 WWTR1 XPO1 XPOT XRCC5 XRCC6 YAP1 YBX1 YEATS2 YEATS4 YES1 YIPF4 YLPM1 YME1L1 YTHDC1 YTHDF2 YWHAB YWHAE YWHAH YWHAQ YWHAZ YY1 YY1AP1 ZBED1 ZBTB44 ZC3H13 ZC3H14 ZC3H15 ZC3HAV1 ZFAND5 ZFP36 ZFP36L1 ZFP36L2 ZFR ZKSCAN1 ZMIZ1 ZMYM2 ZMYM4 ZMYND11 ZNF146 ZNF148 ZNF207 ZNF217 ZNF22 ZNF24 ZNF281 ZNF292 ZNF302 ZNF32 ZNF384 ZNF428 ZNF451 ZNF638 ZNF706 ZNF721 ZNF91 ZWINT ZZZ3
Column: Table1.xlsx-Table_S4-Supplementary_Table_4_Univariate_analysis_results_for_all_SRGs_in_TCGA-OV

Genes (22): AUP1 CCDC80 CD200 CD44 COA4 DAP FBLN1 GNAS HSP90AB1 KLF5 LAMC1 LAMC2 LUC7L2 MAGED2 MMP9 MRPS12 MTCL2 PI3 RAB34 RPS12 SPON1 TSC22D1
Column: Table1.xlsx-Table_S6-Supplementary_table_6_Coefficients_of_22_SRGs_in_SRGM

Genes (30): ABHD2 ACACB ADGRE1 CAT CCR3 CD101 CLC CYSLTR2 EPN2 GALC H1-2 HES1 HRH4 IL5RA KBTBD11 KCNH2 MYO15B PTGDR2 RCOR3 RNASE2 RRP12 SIAH1 SMPD3 SYNJ1 TGIF1 THBS1 THBS4 TIPARP TKTL1 TRMO
Column: Table1.xlsx-Table_S9-Supplementary_table_9_Marker_genes_for_each_cell_type

Genes (27): ALPL BST1 CD93 CEACAM3 CREB5 CRISPLD2 CSF3R CXCR2 CYP4F3 DYSF FCAR FCGR3B FPR1 FPR2 G0S2 HPSE KCNJ15 LILRB2 MGAM MME PDE4B S100A12 SIGLEC5 SLC22A4 SLC25A37 TECPR2 TNFRSF10C
Column: Table1.xlsx-Table_S9-Unnamed_1

Genes (28): ABCC4 ADCYAP1 CALB2 CEACAM8 CMA1 CPA3 CTSG ELANE GATA2 HDC HPGD KIT MAOB MLPH MPO MS4A2 NR0B1 PPM1H PRG2 PTGS1 SCG2 SIGLEC6 SLC18A2 SLC24A3 TAL1 TPSAB1 TPSB2 VWA5A
Column: Table1.xlsx-Table_S9-Unnamed_2

Genes (33): ANOS1 APOE ATG7 BCAT1 CCL7 CD163 CD68 CD84 CHI3L1 CHIT1 CLEC5A COL8A2 COLEC12 CTSK CXCL5 CYBB DNASE2B EMP1 FDX1 FN1 GM2A GPC4 MARCO ME1 MS4A4A MSR1 PCOLCE2 PTGDS RAI14 SCARB2 SCG5 SGMS1 SULT1C2
Column: Table1.xlsx-Table_S9-Unnamed_3

Genes (8): CCL13 CCL17 CCL22 CD209 DCX HSD11B1 NPR1 PPFIBP2
Column: Table1.xlsx-Table_S9-Unnamed_4

Genes (30): ABCG2 BLVRB CARD9 CD1A CD1B CD1C CD1E CH25H CLEC10A CSF1R CTNS DCSTAMP F13A1 FABP4 FZD2 GSTT1 GUCA1A HS3ST2 LMAN2L MMP12 MS4A6A NUDT9 PPARG PREP RAP1GAP SLC26A6 SLC7A8 SYT17 TACSTD2 VASH1
Column: Table1.xlsx-Table_S9-Unnamed_5

Genes (10): CLEC4C CXCR3 GZMB IL3RA IRF7 IRF8 LILRA4 PHEX PLD4 PTCRA
Column: Table1.xlsx-Table_S9-Unnamed_6

Genes (10): BACH2 BANK1 BLK BTLA CD79A CD79B FCRL1 FCRL3 HVCN1 RALGPS2
Column: Table1.xlsx-Table_S9-Unnamed_7

Genes (16): BCL11B CD2 CD28 CD3D CD3E CD3G CD6 CD96 GIMAP5 ITM2A LCK NCALD PRKCQ SH2D1A SKAP1 TRAT1
Column: Table1.xlsx-Table_S9-Unnamed_8

Genes (26): ADCY1 AHI1 ANK1 BIRC5 CDC25C CDC7 CENPF CXCR6 DHFR EVI5 GATA3 GSTA4 HELLS IL26 LAIR2 LIMA1 MB MICAL2 NEIL3 PHEX PMCH PTGIS SLC39A14 SMAD2 SNRPD1 WDHD1
Column: Table1.xlsx-Table_S9-Unnamed_9

Genes (26): APBB2 APOD ATP9A BST2 BTG3 CCL4 CD38 CD70 CSF2 CTLA4 DGKI DOK5 DPP4 DUSP5 EGFL6 GGT1 HBEGF IFNG IL12RB2 IL22 LRP8 LRRN3 LTA SGCB SYNGR3 ZBTB32
Column: Table1.xlsx-Table_S9-Unnamed_10

Genes (6): CTLA4 FOXP3 GPR15 IL32 IL4 IL5
Column: Table1.xlsx-Table_S9-Unnamed_11

Genes (5): CD8A CD8B GZMA GZMB PRF1
Column: Table1.xlsx-Table_S9-Unnamed_12

Genes (10): CTSW GNLY GZMA GZMB GZMH KLRB1 KLRD1 KLRK1 NKG7 PRF1
Column: Table1.xlsx-Table_S9-Unnamed_13

Genes (34): AQP3 ATF7IP ATM CASP8 CDC14A CEP68 CREBZF CYLD DOCK9 FOXP1 FYB1 HNRNPH1 IFT38 INPP4B KLF12 KMT2A MAP3K1 NEFL NFATC3 PCM1 PCNX1 PHC3 POLR2J2 PSPC1 REPS1 RPP38 SLC7A6 SNRPN ST3GAL1 STX16 TIMM8A TRAF3IP3 TXK USP9Y
Column: Table1.xlsx-Table_S9-Unnamed_14

Genes (12): AKT3 CCR2 DDX17 EWSR1 EZR FLI1 GDPD5 LTK MEFV NFATC4 TBC1D5 TBCD
Column: Table1.xlsx-Table_S9-Unnamed_15

Genes (1766): AAK1 ABI1 ABRACL ACAP1 ACAP2 ACOT9 ACP5 ACTB ACTG1 ACTN4 ACTR2 ACTR3 ADAM10 ADAR ADD1 ADD3 ADGRE5 ADGRG3 ADI1 ADK ADRM1 ADSS2 AGTRAP AHNAK AHSA1 AIP AKAP13 AKIRIN1 AKIRIN2 AKNA AKR1A1 AKR1B1 ALDOA ALG5 ALOX5AP AMD1 AMZ2 ANAPC11 ANAPC16 ANKRD10 ANKRD12 ANKRD28 ANKRD37 ANKRD44 ANP32A ANP32B ANP32E ANXA1 ANXA11 ANXA2 ANXA5 ANXA6 ANXA7 AOAH AP1S2 AP2M1 AP2S1 APBB1IP APH1A APLP2 APMAP APOBEC3C APOBEC3G APOBEC3H APOL6 APRT AQP3 ARAP2 AREG ARF1 ARF4 ARF5 ARF6 ARGLU1 ARHGAP15 ARHGAP4 ARHGAP9 ARHGDIA ARHGDIB ARHGEF1 ARHGEF3 ARID4B ARID5A ARID5B ARIH2 ARL4C ARL5A ARL6IP1 ARL6IP4 ARL6IP5 ARL6IP6 ARLN ARPC1A ARPC1B ARPC2 ARPC3 ARPC5 ARPC5L ARPP19 ARRB2 ARSA ATF4 ATG12 ATOX1 ATP1A1 ATP1B3 ATP5F1B ATP5F1C ATP5F1D ATP5F1E ATP5IF1 ATP5MC2 ATP5MC3 ATP5ME ATP5MF ATP5MG ATP5MJ ATP5MK ATP5PB ATP5PD ATP5PF ATP6AP1 ATP6V0C ATP6V0E1 ATP6V1F ATP6V1G1 ATP8B4 ATRX AUP1 AZIN1 B2M B3GNT2 BACH1 BANF1 BATF BAX BAZ1A BBLN BBX BCAP31 BCAS2 BCL3 BCLAF1 BEX3 BHLHE40 BIN1 BIN2 BIRC3 BLNK BLOC1S1 BLOC1S2 BNIP3L BPTF BRD2 BRK1 BSCL2 BSG BST2 BTF3 BTF3L4 BTG1 BTG3 BTN3A2 BUB3 BUD23 BUD31 BZW1 C11orf24 C11orf58 C12orf57 C12orf75 C19orf53 C1D C9orf78 CACYBP CADM1 CALCOCO2 CALM1 CALM2 CALM3 CALR CALU CAMK4 CAP1 CAPG CAPN2 CAPZA1 CAPZA2 CAPZB CARD16 CARHSP1 CASP1 CASP3 CASP4 CAST CAV1 CBLB CBX3 CCDC107 CCDC12 CCDC47 CCDC69 CCDC85B CCL3 CCL4 CCL4L2 CCL5 CCND2 CCND3 CCNDBP1 CCNH CCNI CCNL1 CCR6 CCR8 CCS CCSER2 CCT2 CCT3 CCT4 CCT5 CCT6A CD151 CD164 CD2 CD247 CD27 CD28 CD37 CD38 CD3D CD3E CD3G CD4 CD44 CD47 CD48 CD5 CD52 CD53 CD55 CD58 CD59 CD6 CD63 CD69 CD7 CD74 CD79A CD82 CD83 CD8A CD8B CD9 CD96 CD99 CDC37 CDC42 CDC42SE1 CDC42SE2 CDKN1A CDKN1B CDKN2A CEBPB CEBPD CEBPZ CELF2 CEMIP2 CFL1 CFLAR CHCHD10 CHCHD2 CHD1 CHIC2 CHID1 CHMP2A CHMP5 CHORDC1 CHPF CHST11 CHST12 CHURC1 CIAO2A CIAO2B CIB1 CIRBP CISD2 CISD3 CKAP4 CKLF CKS2 CLDND1 CLEC2B CLEC2D CLIC1 CLIC3 CLIC4 CLK1 CLNS1A CLTA CLTB CMC1 CMC2 CMTM3 CMTM6 CMTM7 CNBP CNIH1 CNN2 CNOT2 CNOT6L CNPY3 CNST COA3 COBLL1 COMMD6 COMMD7 COMT COPS9 COPZ1 CORO1A CORO1B COTL1 COX14 COX17 COX20 COX4I1 COX5A COX5B COX6A1 COX6B1 COX6C COX7A2 COX7A2L COX7B COX7C COX8A COXFA4 CPNE5 CRELD2 CREM CRIP1 CSDE1 CSF1 CSK CSNK1A1 CSNK2B CSRNP1 CST7 CSTB CTLA4 CTNNB1 CTSA CTSB CTSC CTSD CTSH CTSW CUTA CXCR3 CXCR4 CXCR6 CYBA CYC1 CYCS CYFIP2 CYLD CYRIB CYTIP DAZAP2 DBI DBNL DCTN3 DDIT4 DDOST DDX17 DDX18 DDX21 DDX24 DDX3X DDX46 DDX5 DDX6 DEF6 DEK DENND1B DERL3 DGCR6L DGKZ DGUOK DHRS3 DHRS7 DHX36 DIAPH1 DNAJA1 DNAJA2 DNAJB1 DNAJB6 DNAJB9 DNAJC8 DNMT1 DNPH1 DNTTIP2 DOCK8 DOK2 DPEP1 DPM2 DPM3 DPP7 DR1 DRAP1 DSTN DUSP1 DUSP11 DUSP16 DUSP2 DUSP4 DUSP5 DUT DYNC1H1 DYNLL1 DYNLRB1 DYNLT1 EAF2 ECI2 EDF1 EEF1A1 EEF1B2 EEF1D EEF1G EEF2 EID1 EIF1 EIF1AX EIF1B EIF2A EIF2AK1 EIF2AK2 EIF2AK3 EIF2S3 EIF3A EIF3D EIF3E EIF3F EIF3G EIF3H EIF3I EIF3J EIF3K EIF3M EIF4A2 EIF4A3 EIF4B EIF4E EIF4E2 EIF4G2 EIF4H EIF5 EIF5A EIF6 ELF1 ELL2 ELOB ELOC ELOVL5 EMB EMD EML4 EMP3 ENO1 ENSA ENTPD1 ENY2 EPC1 EPS15 EPSTI1 ERGIC3 ERH ERLEC1 ERP29 ETS1 ETV7 EVI2A EVL EWSR1 EZR FAAP20 FABP5 FAM177A1 FAM3C FAM50A FAS FASLG FAU FBL FBXO7 FCER1G FCGR2B FCMR FCRL5 FDFT1 FDPS FERMT3 FGL2 FIBP FKBP11 FKBP1A FKBP2 FKBP8 FLNA FLOT1 FLT3LG FMNL1 FNBP1 FNBP4 FNDC3B FOS FOSB FOSL2 FOXN3 FOXP3 FTH1 FTL FUOM FUS FXYD5 FYB1 FYN FYRD1 G3BP1 G3BP2 G6PD GABARAP GABARAPL1 GABARAPL2 GABPB1 GADD45A GADD45B GALM GAPDH GAS6 GATA3 GBP1 GBP2 GBP4 GBP5 GCC2 GDI2 GEM GGNBP2 GHITM GIMAP4 GIMAP7 GK GLA GLIPR1 GLIPR2 GLRX GLUD1 GMFG GMPPB GNAI2 GNAI3 GNAS GNB2 GNG2 GNG5 GNG7 GNLY GNPTAB GOLPH3 GOLT1B GPAA1 GPBP1 GPI GPR65 GPSM3 GPX1 GPX4 GRB2 GRINA GRSF1 GSDMD GSPT1 GSTK1 GSTO1 GSTP1 GTF2A2 GTF2B GTF3C6 GUK1 GYG1 GYPC GZMA GZMB GZMH GZMK GZMM H2AX H2AZ1 H2AZ2 H3-3A H3-3B H4C3 HADHA HADHB HAVCR2 HBP1 HCLS1 HCST HDLBP HERC5 HERPUD1 HERPUD2 HIGD2A HINT1 HLA-A HLA-B HLA-C HLA-DMA HLA-DPA1 HLA-DPB1 HLA-DQA1 HLA-DQB1 HLA-DRA HLA-DRB1 HLA-DRB5 HLA-E HLA-F HM13 HMGB1 HMGB2 HMGN1 HMGN2 HMGN3 HMGN4 HMOX2 HNRNPA0 HNRNPA1 HNRNPA2B1 HNRNPA3 HNRNPAB HNRNPC HNRNPDL HNRNPF HNRNPH1 HNRNPH3 HNRNPK HNRNPL HNRNPLL HNRNPM HNRNPR HNRNPU HNRNPUL1 HOPX HP1BP3 HPRT1 HSH2D HSP90AA1 HSP90AB1 HSP90B1 HSPA1A HSPA1B HSPA8 HSPA9 HSPB1 HSPD1 HSPE1 HSPH1 HTATIP2 IAH1 ICAM2 ICAM3 ICOS ID2 ID3 IDH2 IDI1 IDS IER2 IFI16 IFI27 IFI35 IFI44 IFI44L IFI6 IFIT3 IFITM1 IFITM2 IFITM3 IFNAR2 IFNGR2 IFRD1 IFT25 IGFBP2 IGFLR1 IGLL5 IK IKZF1 IKZF2 IKZF3 IL10RA IL12RB2 IL1R2 IL21R IL2RA IL2RB IL2RG IL32 IL6ST IL7R ILF2 ILF3 ILK INPP5D INSIG1 IQGAP1 IRF1 IRF2 IRF7 ISCA1 ISCU ISG15 ISG20 ISOC1 ITGA1 ITGA4 ITGA6 ITGAE ITGB1 ITGB2 ITGB7 ITK ITM2A ITM2B ITM2C ITSN2 IVNS1ABP JAK1 JCHAIN JMJD1C JMJD6 JPT1 JSRP1 JTB JUN JUNB JUND KDELR1 KDELR2 KHDRBS1 KIF5B KIR2DL4 KLF6 KLHDC2 KLRB1 KLRC1 KLRC2 KLRC3 KLRD1 KMT2E KPNA2 KPNB1 KRAS KRT81 KRT86 KTN1 LAG3 LAIR2 LAMP1 LAMTOR1 LAMTOR4 LAMTOR5 LAPTM4A LAPTM4B LAPTM5 LASP1 LAT LAT2 LAYN LBH LCK LCP1 LCP2 LDHA LDHB LDLRAD4 LEPROTL1 LGALS1 LGALS3 LIMD2 LIME1 LIMS1 LITAF LMAN1 LMBRD1 LMNA LNPEP LPIN1 LPXN LRRFIP1 LSM10 LSM14A LSM2 LSM4 LSM5 LSM6 LSM7 LSM8 LSP1 LTA LTAP1 LTB LUC7L3 LY6E LY96 LYPLA1 LYST M6PR MACF1 MACROH2A1 MAD2L2 MAF1 MAFF MAGEH1 MAGOH MAN1A2 MANEA MANF MAP1LC3A MAP1LC3B MAP2K3 MAP3K8 MAP4 MAP4K1 MAPK1 MAPK1IP1L MAPRE1 MAPRE2 MAST4 MAT2A MAT2B MATK MAX MBNL1 MBP MCL1 MCTP2 MCTS1 MCUB MDH1 MDH2 MEA1 MEAF6 MED10 MEF2C METTL26 METTL9 MICOS10 MIEN1 MIF MOB1A MORF4L1 MPG MPHOSPH8 MRFAP1 MRFAP1L1 MRPL33 MRPL36 MRPL41 MRPL47 MRPL52 MRPL55 MRPS21 MRPS26 MRPS6 MSN MT-ATP6 MT-ATP8 MT-CO1 MT-CO2 MT-CO3 MT-CYB MT-ND1 MT-ND2 MT-ND3 MT-ND4 MT-ND4L MT-ND5 MT1E MT1X MT2A MTCH1 MTHFD2 MVP MX1 MYADM MYCBP2 MYDGF MYH9 MYL12A MYL12B MYL6 MZB1 MZT2A MZT2B N4BP2L2 NAA38 NAA50 NACA NAMPT NAP1L1 NAP1L4 NAPA NARF NASP NBDY NCF1 NCF4 NCOR1 NCOR2 NCR3 NDFIP1 NDFIP2 NDUFA1 NDUFA11 NDUFA12 NDUFA13 NDUFA3 NDUFA6 NDUFAB1 NDUFAF3 NDUFB1 NDUFB11 NDUFB2 NDUFB4 NDUFB9 NDUFC1 NDUFS5 NDUFS7 NDUFV2 NECAP2 NEDD8 NENF NFATC2 NFE2L2 NFKB2 NFKBIA NFKBIZ NHERF1 NHP2 NIBAN1 NICOL1 NINJ1 NIPBL NKG7 NME2 NME3 NMI NONO NOP10 NOP53 NOP58 NOSIP NPC2 NPM1 NR1H2 NR3C1 NR4A1 NR4A2 NR4A3 NRBP1 NSA2 NSD3 NSMCE3 NT5C NT5C3A NUCB1 NUCB2 NUCKS1 NUCLEOLIN NUDC NUDT21 NUDT4 NUDT5 NUTF2 OAS1 OASL OAZ1 OCIAD2 ODC1 OGA OPTN OS9 OSBPL8 OST4 OSTF1 OTUB1 OXNAD1 P2RX1 P2RY10 P4HB PA2G4 PABPC1 PAFAH1B1 PAIP2 PAK2 PAPOLA PARK7 PARP1 PARP8 PAXX PBXIP1 PCBD1 PCBP1 PCBP2 PCED1B PCNP PDAP1 PDCD10 PDCD4 PDCD6 PDCL3 PDE4B PDE4D PDIA3 PDIA4 PDIA6 PDK1 PEBP1 PECAM1 PELI1 PET100 PFDN2 PFDN5 PFKFB3 PFKL PFN1 PGAM1 PGK1 PGLS PHACTR2 PHF11 PHLDA1 PHPT1 PHTF2 PHYKPL PIK3IP1 PIK3R1 PIM1 PIM2 PIM3 PIN1 PITHD1 PKM PLAAT3 PLAAT4 PLIN2 PLP2 PLPP1 PLPP5 PLSCR1 PMAIP1 PMVK PNISR PNN PNOC PNPLA2 PNRC1 PNRC2 POLR1D POLR1H POLR2E POLR2G POLR2K POLR2L POLR3GL POMP POU2AF1 PPA1 PPDPF PPIA PPIG PPM1G PPP1CA PPP1CB PPP1R10 PPP1R12A PPP1R18 PPP1R2 PPP1R7 PPP2CA PPP2R1A PPP2R5C PPP4C PPP4R2 PRDM1 PRDM2 PRDX1 PRDX2 PRDX3 PRDX4 PRDX5 PRDX6 PRELID1 PREX1 PRF1 PRKACB PRKAR1A PRKCH PRKX PRMT2 PRNP PRPF38B PRPF40A PRR13 PRRC2C PSAP PSIP1 PSMA4 PSMA5 PSMA6 PSMA7 PSMB1 PSMB10 PSMB2 PSMB3 PSMB6 PSMB8 PSMB9 PSMC1 PSMC5 PSMD1 PSMD11 PSMD13 PSMD4 PSMD6 PSMD8 PSME1 PSME2 PSMG2 PSTPIP1 PTBP1 PTGER2 PTGER4 PTGES3 PTK2B PTMA PTMS PTP4A1 PTP4A2 PTPN1 PTPN22 PTPN4 PTPN6 PTPN7 PTPRC PTPRCAP PTTG1 PUF60 PYCR1 PYURF RAB10 RAB11A RAB11B RAB11FIP1 RAB14 RAB1A RAB1B RAB27A RAB30 RAB3GAP1 RAB5C RAB5IF RAB7A RAB8B RAB9A RABAC1 RABGAP1L RAC1 RAC2 RACK1 RAD21 RALA RALGAPA1 RALY RAN RANBP1 RANBP2 RAP1A RAP1B RASAL3 RASSF1 RASSF5 RBBP6 RBCK1 RBKS RBL2 RBM17 RBM25 RBM3 RBM39 RBM4 RBM8A RBMS1 RBMX RBPJ RBX1 REEP5 REL RELB RER1 RESF1 REX1BD REXO2 RFTN1 RGCC RGS1 RGS10 RGS16 RGS2 RHBDD2 RHEX RHOA RHOB RHOC RHOF RHOG RHOH RIN3 RNASE6 RNASEK RNASET2 RNF125 RNF149 RNF167 RNF187 RNF19A RNF213 RNF7 RNPS1 ROCK1 ROMO1 RORA RPA3 RPL10 RPL10A RPL11 RPL12 RPL13 RPL13A RPL14 RPL15 RPL17 RPL18 RPL18A RPL19 RPL21 RPL22 RPL23 RPL23A RPL24 RPL26 RPL27 RPL27A RPL28 RPL29 RPL3 RPL30 RPL31 RPL32 RPL34 RPL35 RPL35A RPL36 RPL36A RPL36AL RPL37 RPL37A RPL38 RPL39 RPL4 RPL41 RPL5 RPL6 RPL7 RPL7A RPL8 RPL9 RPLP0 RPLP1 RPLP2 RPS10 RPS11 RPS12 RPS13 RPS14 RPS15 RPS15A RPS16 RPS17 RPS18 RPS19 RPS2 RPS20 RPS21 RPS23 RPS24 RPS25 RPS26 RPS27 RPS27A RPS27L RPS28 RPS29 RPS3 RPS3A RPS4X RPS5 RPS6 RPS7 RPS8 RPS9 RPSA RRBP1 RSBN1L RSF1 RSL1D1 RSL24D1 RSRC2 RSRP1 RTF1 RTF2 RTN4 RTRAF RUNX3 S100A10 S100A11 S100A4 S100A6 SAMD3 SAMD9 SAMD9L SAMHD1 SAMSN1 SAP18 SAR1A SAR1B SARAF SASH3 SAT1 SC5D SCAF11 SCAND1 SCML4 SCP2 SDC1 SDCBP SDF2L1 SDF4 SDHC SEC11A SEC11C SEC14L1 SEC61A1 SEC61B SECISBP2 SEL1L SEL1L3 SELENOH SELENOM SELENOS SELENOW SELL SELPLG SEMA4D SERBP1 SERF2 SERINC1 SERP1 SERPINB1 SERPINB9 SERTAD1 SET SF1 SF3A1 SF3A2 SF3B1 SF3B2 SF3B4 SF3B6 SFPQ SFT2D1 SH2D1A SH2D1B SH2D2A SH3BGRL SH3BGRL3 SH3BP1 SH3KBP1 SHFL SHISA5 SIGIRR SIL1 SIRPG SIT1 SIVA1 SKAP1 SKP1 SLA SLA2 SLAMF1 SLAMF7 SLBP SLC16A3 SLC25A3 SLC25A5 SLC25A6 SLC2A3 SLC38A1 SLC38A2 SLC44A1 SLC52A2 SLC7A5 SLFN5 SLPI SLTM SMAP1 SMAP2 SMARCA5 SMCHD1 SMPDL3B SMS SNAP23 SNRNP40 SNRPB SNRPB2 SNRPC SNRPD1 SNRPD2 SNRPD3 SNRPE SNRPF SNRPG SNU13 SNX3 SNX5 SNX6 SNX9 SOCS1 SOCS3 SOD1 SOD2 SON SOX4 SP100 SP110 SP140 SPAG4 SPATS2 SPATS2L SPCS1 SPCS2 SPCS3 SPINT2 SPN SPOCK2 SPP1 SPPL2A SPTAN1 SQSTM1 SRA1 SRGAP3 SRGN SRI SRM SRP14 SRP54 SRP9 SRPK2 SRPRB SRRM1 SRRM2 SRRT SRSF10 SRSF11 SRSF2 SRSF3 SRSF4 SRSF5 SRSF7 SS18L2 SSB SSBP1 SSNA1 SSR2 SSR3 SSR4 SSU72 ST13 ST3GAL1 ST6GAL1 ST6GALNAC4 STAM STARD3NL STARD7 STAT1 STAT3 STAT4 STAU1 STING1 STIP1 STK17A STK17B STK4 STMN1 STMP1 STOM STRAP STT3A SUB1 SUMO1 SUMO2 SUMO3 SUN2 SURF1 SURF4 SYAP1 SYF2 SYNCRIP SYNE2 SYNGR2 SYTL1 SYTL3 SYVN1 TADA3 TAF15 TAF1D TAF7 TAF9 TAGAP TAGLN2 TALDO1 TANK TAP1 TAPBP TAX1BP1 TBC1D10C TBC1D4 TBCA TBCB TBCD TC2N TCEA1 TCF4 TCIRG1 TCN2 TCP1 TECR TENT5C TERF2IP TGFB1 TGOLN2 THEMIS THOC7 THRAP3 TIGIT TIMCC TIMM17A TIMM17B TIMP1 TKT TLE5 TLK1 TLN1 TM2D3 TM9SF2 TMA7 TMBIM6 TMC6 TMCO1 TMED3 TMEM109 TMEM123 TMEM140 TMEM14A TMEM14B TMEM14C TMEM219 TMEM243 TMEM248 TMEM50A TMEM59 TMEM9B TMF1 TMIGD2 TMOD3 TMSB10 TMSB4X TMUB1 TMX1 TMX4 TNFAIP3 TNFAIP8 TNFRSF14 TNFRSF17 TNFRSF18 TNFRSF1B TNFRSF4 TNFRSF9 TNFSF10 TNFSF14 TNIK TNIP1 TNIP2 TOMM20 TOMM5 TOMM7 TOP1 TOR3A TOX TP53INP1 TPD52 TPI1 TPM3 TPM4 TPP1 TPR TPT1 TRA2B TRABD TRADD TRAF1 TRAF3IP3 TRAPPC1 TRAPPC3 TRAT1 TRIB1 TRIM22 TRIR TRMT112 TSC22D3 TSC22D4 TSEN54 TSLIG1 TSPAN3 TSPAN5 TSPO TSPYL2 TSTD1 TTC39C TUBA1A TUBA1B TUBA1C TUBA4A TUBB TUBB4B TWF2 TXK TXN TXNDC11 TXNDC15 TXNDC17 TXNDC5 TXNIP TYMP TYROBP UBA52 UBB UBC UBE2A UBE2B UBE2D2 UBE2D3 UBE2E3 UBE2I UBE2J1 UBE2L3 UBE2L6 UBE2N UBE2S UBE2V1 UBL5 UBXN1 UBXN4 UCP2 UFC1 UGP2 UNC50 UPP1 UQCC2 UQCR10 UQCR11 UQCRB UQCRC2 UQCRFS1 UQCRH USP15 USP36 UXS1 UXT VAMP5 VAMP8 VAPA VASP VCP VDAC1 VDAC2 VDAC3 VIM VMA21 VMP1 VOPP1 VPS28 VPS29 VPS37B VSIR WARS1 WAS WASF2 WBP1 WDR1 WDR74 WDR83OS WFDC2 WIPF1 WIPI1 WIPI2 WNK1 WSB1 WTAP XAF1 XBP1 XCL1 XCL2 XRCC5 XRCC6 XRN2 YBX1 YIPF3 YIPF5 YPEL5 YTHDC1 YTHDF2 YWHAB YWHAH YWHAQ YWHAZ ZAP70 ZBTB1 ZBTB38 ZC3H15 ZC3HAV1 ZEB2 ZFAND5 ZFP36 ZFP36L1 ZFP36L2 ZMAT2 ZNF207 ZNF292 ZNF331 ZNF428 ZNF683 ZNF706 ZYX
Column: Table1.xlsx-Table_S11-Supplementary_table_11_DEGs_for_4_CD8_T_cells_clusters; Table1.xlsx-Table_S11-Unnamed_7

Paper: PMC12174102 (part 1 of 2)
